Paper: PMC8986090
Gene lists read by software from the paper's tables and supplementary files (Rummagene). Names were converted to human gene symbols, whatever the organism studied; row order is not kept.

Column: v1.xml-Table_1-GTPase
Genes (10): ARL6, RND1, DIRAS2, RND2, RASD1, RAB40A, RND3, DIRAS1, RASD2, RAB40B
